Source: Rummagene, which extracts columns of genes from supplementary tables. Genes are given as human symbols even where the study used another organism, and not in the table's order.

Genes (30): A2M, AAMP, ABCC4, ABHD12, ABHD6, ABL1, ACTB, ACTN1, ACTN2, ACTN4, ADRA2A, ADRA2B, ADRA2C, AHSG, AK3, AKAP1, AKAP10, AKT1, ALB, ALDOA, ANXA5, APBB1IP, APLP2, APOA1, APOH, APOOL, APP, ARRB1, ARRB2, ASAH1
Column: mmc1.docx-0-A1BG

Genes (30): BEX3, BRPF3, CABLES1, CABLES2, CALM1, CALU, CAP1, CAPZA1, CAPZA2, CAPZB, CARMIL1, CBX5, CCL5, CD109, CD36, CD63, CD9, CDC37L1, CDC42, CDK2, CDK5, CENPE, CFD, CFL1, CHID1, CLEC1B, CLEC3B, CLU, COL1A1, COL1A2
Column: mmc1.docx-0-BCAR1

Genes (30): CSK, CTSA, CTSW, CTTN, CXCL5, CYB5R1, CYRIB, DAGLA, DAGLB, DAPP1, DGKA, DGKB, DGKD, DGKE, DGKG, DGKH, DGKI, DGKK, DGKQ, DGKZ, DOCK1, DOCK10, DOCK11, DOCK2, DOCK3, DOCK4, DOCK5, DOCK6, DOCK7, DOCK8
Column: mmc1.docx-0-CRK

Genes (30): ECM1, EGF, EHD1, EHD2, EHD3, EIF2AK1, ENDOD1, F13A1, F2, F2R, F2RL2, F2RL3, F5, F8, FAM3C, FCER1G, FERMT3, FGA, FGB, FGG, FHL1, FLNA, FN1, FYN, GAS6, GATA1, GATA2, GATA3, GATA4, GATA5
Column: mmc1.docx-0-DOCK9

Genes (30): GLA, GNA11, GNA12, GNA13, GNA14, GNA15, GNAI1, GNAI2, GNAI3, GNAQ, GNAS, GNAT3, GNB1, GNB2, GNB3, GNB4, GNB5, GNG10, GNG11, GNG12, GNG13, GNG2, GNG3, GNG4, GNG5, GNG7, GNG8, GNGT1, GNGT2, HDAC1
Column: mmc1.docx-0-GATA6

Genes (30): GP1BB, GP5, GP6, GP9, GRB2, GTPBP2, H2AC6, H2BC21, H3-3A, H3-3B, H3C1, H3C10, H3C11, H3C12, H3C13, H3C14, H3C15, H3C2, H3C3, H3C4, H3C6, H3C7, H3C8, HABP4, HBA1, HBB, HBD, HBE1, HBG1, HBG2
Column: mmc1.docx-0-GP1BA

Genes (30): HGF, HMG20B, HRG, HSPA5, IFNA1, IFNA10, IFNA13, IFNA14, IFNA16, IFNA17, IFNA2, IFNA21, IFNA4, IFNA5, IFNA6, IFNA7, IFNA8, IFNB1, IGF1, IGF2, IRF1, IRF2, ISLR, ITGA2B, ITGB3, ITGB5, ITIH3, ITIH4, ITPK1, ITPR1
Column: mmc1.docx-0-HDAC2

Genes (30): ITPR3, JAK2, JMJD1C, KDM1A, KIF11, KIF12, KIF13B, KIF15, KIF16B, KIF18A, KIF18B, KIF19, KIF1A, KIF1B, KIF1C, KIF20A, KIF20B, KIF21A, KIF21B, KIF22, KIF23, KIF25, KIF26A, KIF26B, KIF27, KIF2A, KIF2B, KIF2C, KIF3A, KIF3B
Column: mmc1.docx-0-ITPR2

Genes (30): KIF4A, KIF4B, KIF5A, KIF5B, KIF6, KIF9, KIFAP3, KIFC1, KIFC2, KLC1, KLC2, KLC3, KLC4, KNG1, LAMP2, LAT, LCK, LCP2, LEFTY2, LEPROT, LGALS3BP, LHFPL2, LY6G6F, LYN, MAFF, MAFG, MAFK, MAGED2, MANF, MAP3K7CL
Column: mmc1.docx-0-KIF3C

Genes (30): MAPK14, MAPK3, MAX, MFAP3L, MFN1, MFN2, MGLL, MICAL1, MLH3, MMD, MMRN1, MPIG6B, MPL, MPP1, MYB, MYLK, NAP1L1, NFE2, NHLRC2, NRGN, ODC1, OLA1, ORM1, ORM2, P2RY1, P2RY12, PCDH7, PCYOX1L, PDGFA, PDGFB
Column: mmc1.docx-0-MAPK1

Genes (30): PDPK1, PDPN, PECAM1, PF4, PF4V1, PFN1, PGRMC1, PHACTR2, PHF21A, PIK3CA, PIK3CB, PIK3CG, PIK3R1, PIK3R2, PIK3R3, PIK3R5, PIK3R6, PIP4K2A, PLA2G4A, PLCG2, PLEK, PLG, PPBP, PPIA, PPM1A, PRDX6, PRKACA, PRKACB, RAD51B, RAD51C
Column: mmc1.docx-0-PDLIM1

Genes (30): PRKAR1A, PRKAR1B, PRKAR2A, PRKAR2B, PRKCA, PRKCB, PRKCD, PRKCE, PRKCG, PRKCH, PRKCQ, PRKCZ, PROS1, PRUNE1, PSAP, PTGS1, PTK2, PTPN1, PTPN11, PTPN12, PTPN6, QSOX1, RAB27B, RAB31, RAB5A, RABGAP1L, RAC1, RAC2, RACGAP1, SHC1
Column: mmc1.docx-0-PRKACG

Genes (30): RAP1A, RAP1B, RAPGEF3, RAPGEF4, RARRES2, RASGRP1, RASGRP2, RBSN, RCOR1, RGS10, RHOA, RHOB, RHOG, RNF11, RSU1, RUFY1, RYBP, SCCPDH, SCG3, SELENOP, SELP, SERPINA1, SERPINA3, SERPINA4, SERPINE1, SERPINF2, SERPING1, SH2B1, SH2B2, SH2B3
Column: mmc1.docx-0-RAF1

Genes (30): SNCA, SNN, SOD1, SOS1, SPARC, SPP2, SRC, SRGN, STX4, STXBP2, STXBP3, SYK, SYTL4, TAGLN2, TAX1BP3, TBXA2R, TEX264, TF, TGFB1, TGFB2, TGFB3, THBS1, THPO, TIMP1, TIMP3, TLN1, TMEM140, TMSB4X, TMX3, TNFSF4
Column: mmc1.docx-0-SIN3A

Genes (30): TP53, TPM1, TRPC3, TRPC6, TRPC7, TSC22D1, TTN, TUBA1A, TUBA1B, TUBA1C, TUBA3C, TUBA3D, TUBA3E, TUBA4A, TUBA4B, TUBA8, TUBAL3, TUBB1, TUBB2A, TUBB2B, TUBB3, TUBB4A, TUBB4B, TUBB6, TUBB8, TUBB8B, VAV1, VAV2, VAV3, VCL
Column: mmc1.docx-0-TOR4A

Genes (14): VEGFB, VEGFC, VEGFD, VPS45, VTI1B, VWF, WDR1, WEE1, WIPF1, YPEL5, YWHAZ, ZFPM1, ZFPM2, ZNF185
Column: mmc1.docx-0-VEGFA

Paper: PMC10938119
